Gene lists read by software from the paper's tables and supplementary files (Rummagene). Names were converted to human gene symbols, whatever the organism studied; row order is not kept.

Genes (6): HSPD1, APOBEC2, CENPE, ENAM, TTN, GRSF1
Column: jbr-32-5-361.nxml--Gene
Caption: Residue changes by the genotypes of SNPs with the data from dbSNPGRSF1ENAMHSPD1APOBEC2TTNCENPE

Paper: PMC6163116
